Source: Rummagene, which extracts columns of genes from supplementary tables. Genes are given as human symbols even where the study used another organism, and not in the table's order.

Genes (58): RNF111, MMP11, ZNF609, RNF20, TP63, IFI30, MYO9B, IQCH, DCUN1D4, FAF1, PRKAR1B, HIPK3, ANKRD12, AGFG1, ZFR, PRELID2, ARHGEF28, DENND4C, PRKDC, NRIP1, UBR1, UBE2D2, RNF121, GFRA1, SCMH1, VPS35L, KIF4A, BACH2, FBXL5, IRAK3, PGAP3, ZNF83, DNMT1, MCU, DLC1, PGR, PLK1, DDX42, TFF1, WWC3, FLI1, VAPA, PUM1, RAD18, ABCC4, EPSTI1, ERBB2, ANKS1B, EIF3M, ABCB10, UBAP2, SEPTIN6, MAP3K4, CDYL, BRCA1, GNB1, CD44, DNAAF5
Column: fonc-11-691317.nxml--Gene_Name
Caption: peptides to suppress breast cancer progression. The known tumor suppressive circRNAs are listed in **Table 3**  CircRNAs with tumor suppressive functions in breast cancerYAF2interact with H2AX, p53, and BCLAF1ZFP36FOXO3aHIPK3SOCSASS1PBLDUSP4HuRincrease Foxo3 protein level but decreasep53 levelTRAF4/Eg5FBXW7NOTCH1/NF-κBKLF4/MMP2UPK1APTEN/PI3K/AKTTP53INP1ITCHBARD1RASA1\CDK1 and p21SOCS3SMARCA5EMT

Genes (15): RASA1, UPK1A, SMARCA5, TP53INP1, HIPK3, ITCH, USP4, ZFP36, FBXW7, BARD1, SOCS3, YAF2, CISH, ASS1, PBLD
Column: fonc-11-691317.nxml--Downstream_genes

Genes (28): DDX17, BMPR2, NAALADL2, ACVR2A, ITCH, AHNAK, KDM4C, ELP3, EHMT1, FBXW7, MTO1, ASS1, SMARCA5, CDYL, MED13L, TADA2A, SCYL2, USP42, WDR48, GAPDH, LIFR, CCNB1, NFIC, ZFR, LARP4, FOXO3, VRK1, BARD1
Column: fonc-11-691317.nxml--Gene

Paper: PMC8299466
